Paper: PMC11891690
Source: Rummagene, which extracts columns of genes from supplementary tables. Genes are given as human symbols even where the study used another organism, and not in the table's order.

Column: mmc2.xlsx-Table_S8-Unnamed_4
Genes (72): LPL NYNRIN ASGR2 BPTF DOCK7 TMEM116 FUT2 FTO STAG1 GALNT2 ZNF101 RSPO3 FADS2 MAPK10 DYM TRPS1 SBSN USP24 TIMD4 HMGCR PON1 UBE3B CMIP JMJD1C VEGFA SBF2 MACO1 DMGDH ATP6V0D1 CELSR2 PCIF1 KANK2 RFLNA CYP26A1 NR1I3 ILRUN ABCA1 PPP6R2 RGS12 KDF1 H3C8 APOC1 ABCG5 OXCT1 LEPR UBXN2B MTRFR SPI1 SLC1A4 COBLL1 SIK3 ALDH1A2 GOLM2 MACF1 ST3GAL4 SCARB1 DOK7 PGS1 PRKCA ABO HSD17B13 KLF14 MLXIPL EFCAB13 CD300LG TDRD15 MYO1F CETP GPAM NRBP1 ZHX3 PNMT

Column: mmc2.xlsx-Table_S10-Unnamed_1; mmc2.xlsx-Table_S10-Unnamed_2
Genes (74): PHACTR2 TNFRSF18 MT3 FRMD4A GFAP HMGCS1 ASGR2 GZMH MYRF DPP4 C1orf56 PCDHGB6 MAL MT1H APOC1 CRIP1 COXFA4L3 TRIB1 AQP9 ARG1 COL15A1 JUNB MT1G VIM PCDHGA2 PCDHGB7 APOE BEST1 PPP1R1A GJA10 PCDHGB3 IRF8 ABCA1 NR2F2 EGR1 MYOM2 SLA CD83 PCDHGA10 NPNT IL1R1 RGS16 UNC5C NR4A1 COBLL1 PCDHGA3 LPL MESP1 PGA5 PCDHGA7 TAGLN DCN PRKCA EMP1 LIPC MME CXCL14 PKD2L1 PCDHGB1 ANKRD55 PCDHGA9 IGFBP7 CD8A B4GALT1 CX3CR1 CXCL10 A2M PCDHGA6 SCD DIABLO ARPP21 GZMA CDH9 EBF1

Column: mmc2.xlsx-Table_S11-Supplemental_Table_11_Functional_characterization_of_candidate_genes
Genes (16): APOE MT3 APOC1 PRKCA MYRF COXFA4L3 AQP9 LIPC MT1G ASGR2 TRIB1 MT1H COBLL1 LPL GFAP ABCA1
